Paper: PMC8335565
Gene lists read by software from the paper's tables and supplementary files (Rummagene). Names were converted to human gene symbols, whatever the organism studied; row order is not kept.

Column: Table_1.docx-0-Supp_Table_1_Allele_frequencies_of_SNPs_by_invasive_breast_cancer_status_3
Caption: Click here for additional data file
Genes (18): ADIPOQ ADIPOR1 CDH13 EIF4A2 ELOVL6 FER HIVEP2 HTATIP2 KCNK9 LYPLAL1 NMU OR8S1 PCSK5 RBMS2 TENT2 VEGFA VPS37B ZNF664
